Paper: PMC7397701
Source: Rummagene, which extracts columns of genes from supplementary tables. Genes are given as human symbols even where the study used another organism, and not in the table's order.

Column: main.nxml--Protein_ID
Caption: proteins from different functional classes along with their site occupancy data are listed in **Table 1**  Site occupancies of redox PTMs for selected proteins in different functional categoriesSSG (%)Thioredoxin & Glutaredoxin SystemsTHIOTHIOMTRXR2TXND5TXD12TXD17GLRX2PRDX1PRDX2PRDX4PRDX5PRDX6Protein disulfide isomerasesPDIA1PDIA3PDIA4PDIA6Ion channels, transporters and other membrane proteinsAT2A2SO4A1AT1B3CD68ICAM1ITB2MPRILRP1Other proteinsMT1MT2CATBENV1GANABHEXBICA
Genes (19): ACAA1, CD68, GANAB, GLRX2, HEXB, ICAM1, IGF2R, LRP1, P4HB, PDIA3, PDIA4, PDIA6, PRDX1, PRDX2, PRDX4, PRDX5, PRDX6, TXNRD2, TYRP1
